Paper: PMC9022321
Source: Rummagene, which extracts columns of genes from supplementary tables. Genes are given as human symbols even where the study used another organism, and not in the table's order.

Column: 13098_2022_Article_828.nxml--Nearest_gene
Caption: GRS was calculated according to the number of alleles associated with increased BMI. Table **2**  The association between SNPs and BMI in the participantsCDKAL1PCSK1GP2GIPR/QPCTLMAP2K5BDNFPAX6ADCY3/RBJFTOMC4RSEC16BGNPDA2TFAP2B
Genes (11): BDNF CDKAL1 FTO GNPDA2 GP2 MAP2K5 MC4R PAX6 PCSK1 SEC16B TFAP2B
